Paper: PMC11726019 (part 2 of 2)
Gene lists read by software from the paper's tables and supplementary files (Rummagene). Names were converted to human gene symbols, whatever the organism studied; row order is not kept.

Column: cd-24-0286_supplementary_tables_s1-s13_suppst1.xlsx-S9-Unnamed_17
Genes (2135): AACS, AASDHPPT, ABCC1, ABCC4, ABCC6, ABCC8, ABCD2, ABCF3, ABHD14B, ABHD5, ABHD6, ABI3BP, ABTB2, ABTB3, ACACA, ACACB, ACAD11, ACAD9, ACADS, ACAP2, ACAT1, ACBD5, ACCSL, ACER3, ACKR2, ACSS3, ACTL8, ACTRT1, ACVR2B, ACVRL1, ADA2, ADAM29, ADAMTS12, ADAMTS15, ADAMTS20, ADAMTS8, ADAMTS9, ADAMTSL3, ADCY5, ADCY8, ADGRD1, ADGRF5, ADGRG7, ADGRV1, ADIPOQ, ADRB2, AFF2, AFG1L, AGAP2, AGTR1, AHNAK, AKAP13, AKAP14, AKAP4, AKIP1, ALCAM, ALDH1L2, ALDH2, ALDH3B1, ALG10B, ALG9, ALKBH8, ALPK1, ALX1, AMBRA1, AMHR2, AMIGO2, AMMECR1, AMOTL1, AMOTL2, ANAPC7, ANGEL1, ANGPTL5, ANKLE2, ANKRD54, ANKS1B, ANO1, ANO3, ANO4, ANO5, ANO6, ANO9, ANOS1, ANP32D, ANXA13, ANXA7, AP2A2, AP4E1, APAF1, APLN, APLP2, APOA5, APOBEC1, APOBEC3A_B, APOL2, APOL3, APOOL, APPL2, AQP11, AQP6, ARF1, ARFGAP3, ARGLU1, ARHGAP20, ARHGAP26, ARHGAP31, ARHGAP32, ARHGAP42, ARHGEF12, ARHGEF25, ARHGEF3, ARHGEF6, ARHGEF7, ARID2, ARL2, ARMC8, ARMCX1, ARMCX2, ARMCX4, ARPP21, ARSF, ARVCF, ARX, AS3MT, ASAP1, ASB11, ASB8, ASB9, ASCL4, ASIC1, ASXL3, ATF4, ATF7, ATF7IP, ATG3, ATG9B, ATM, ATP11B, ATP12A, ATP13A4, ATP13A5, ATP23, ATP2A2, ATP2B1, ATP2C1, ATP5MC2, ATP6AP2, ATP6V1A, ATP6V1E1, ATP7A, ATP7B, ATP8A2, ATP8B1, ATR, ATRX, ATXN2, ATXN7, ATXN7L3B, AVPR1A, AWAT1, B3GLCT, B3GNT5, B4GALNT1, BACE1, BANF2, BARX2, BAZ2B, BBOX1, BBS10, BCAT1, BCHE, BCL6, BCL7A, BCO2, BCOR, BDH1, BDKRB1, BDNF, BDP1, BEND2, BEST3, BET1, BEX1, BHLHA9, BHLHE41, BICC1, BICD1, BIRC2, BIRC3, BKGD, BLTP3B, BLVRA, BMAL2, BMP15, BRAP, BRCA2, BRD1, BRWD3, BSN, BSX, BTBD10, BTBD3, BUB1B, BUB3, BUD13, C10orf88, C11orf24, C11orf58, C11orf65, C11orf87, C11orf96, C11orf97, C11orf98, C12orf42, C12orf43, C12orf75, C13orf42, C1QTNF8, C1orf116, C2CD2L, C2CD3, C2CD5, C3orf38, C3orf49, C3orf70, C4orf33, C5orf15, C5orf34, C9orf152, CAAP1, CAB39L, CABIN1, CABP1, CABP2, CACNA1D, CACNA2D1, CACNA2D2, CACNA2D3, CACNG2, CACNG4, CADM1, CADM2, CADPS, CALCA, CAMK1D, CAMK4, CAMKK2, CAMSAP3, CAND1, CAPN5, CAPN6, CAPRIN1, CAPZA1, CARD11, CARD18, CARNS1, CARS1, CARTPT, CASK, CASP12, CASTOR1, CAT, CBL, CBLB, CBX5, CBX6, CCBE1, CCDC12, CCDC122, CCDC13, CCDC14, CCDC15, CCDC178, CCDC179, CCDC38, CCDC50, CCDC54, CCDC59, CCDC62, CCDC66, CCDC73, CCDC81, CCDC82, CCDC83, CCDC86, CCDC88B, CCDC91, CCND1, CCND3, CCNG1, CCNH, CCNL1, CCNY, CCR4, CCSER1, CCZ1B, CD248, CD34, CD46, CD5, CD53, CD55, CD81, CD82, CD99, CD99L2, CDADC1, CDC14C, CDC16, CDC45, CDCP1, CDH12, CDH18, CDH20, CDH22, CDH4, CDH7, CDHR5, CDIN1, CDK14, CDK17, CDK5RAP1, CDON, CDV3, CECR2, CELF1, CELF6, CENPK, CEP120, CEP126, CEP164, CEP290, CEP295, CEP57, CEP70, CEP83, CERK, CETN2, CFAP20DC, CFAP251, CFAP300, CFAP47, CFAP68, CFAP91, CFAP92, CGGBP1, CGNL1, CHD1, CHEK1, CHEK2, CHFR, CHID1, CHM, CHPT1, CHRAC1, CHRDL1, CHRDL2, CHRM1, CHRM3, CHST1, CHST13, CHST2, CHSY3, CISH, CIT, CITED1, CKAP2, CKAP4, CKAP5, CLCF1, CLCN4, CLDN1, CLDN10, CLDN11, CLDN18, CLEC2L, CLEC6A, CLIP1, CLMP, CLP1, CLPTM1L, CLRN1, CLSTN2, CLYBL, CMC2, CMIP, CMKLR1, CMSS1, CMTM4, CNKSR2, CNMD, CNOT12, CNOT4, CNTF, CNTLN, CNTN1, CNTN3, CNTN4, CNTN5, CNTNAP2, CNTNAP5, COBL, COG3, COL22A1, COL4A2, COL6A6, COMMD2, COPB1, COPG1, COQ5, COX7C, COX8A, CPB2, CPM, CPN2, CPNE4, CPNE8, CPQ, CPSF2, CPSF6, CPT1A, CPXCR1, CR1, CR2, CRACR2A, CRADD, CRKL, CRLF2, CRY1, CRY2, CRYBB2, CRYBG3, CSDC2, CSF2RA, CSF2RB, CSMD3, CSRP2, CT45A1, CTAG2, CTHRC1, CTIF, CTNND1, CTNND2, CTPS2, CTR9, CTSW, CUL3, CUX2, CWC15, CWF19L2, CXCR5, CXXC5, CXorf38, CXorf51A, CXorf66, CYB5R3, CYBB, CYLC1, CYRIB, DACH1, DAOA, DAPK1, DAW1, DBX1, DCAF12L2, DCAF8L2, DCBLD2, DCDC1, DCLK1, DCN, DCP1A, DCPS, DDX10, DDX18, DDX19B, DDX6, DENND2A, DENND2B, DENND5A, DENND5B, DERA, DESI1, DESI2, DEUP1, DGAT2, DGAT2L6, DGCR2, DGCR6, DGCR8, DGKG, DGKH, DGKZ, DHH, DHRS2, DHRSX, DHX37, DIAPH3, DICER1, DIDO1, DIP2B, DIPK2A, DKK3, DLAT, DLG1, DLG2, DLG3, DLGAP4, DMD, DMRTC1B, DNAAF5, DNAH1, DNAH10, DNAH12, DNAI7, DNAJB6, DNAJC13, DNAJC24, DNAJC3, DNAL1, DNASE1L3, DNM1L, DOCK3, DOCK9, DPAGT1, DPP10, DPP3, DPPA2, DPY19L2, DPY19L4, DPYSL3, DRC10, DRC9, DRD1, DRD3, DSCAM, DSCAML1, DUSP18, DUSP21, DUSP26, DUSP6, DUSP9, DYNC2H1, DYRK2, DZIP1, E2F7, EAF2, EBLN2, ECE2, EDA, EDA2R, EDARADD, EDNRB, EEA1, EED, EEFSEC, EFCAB6, EFEMP2, EFHB, EFNB1, EFNB2, EGFR, EHD1, EHF, EHHADH, EID3, EIF2A, EIF2B5, EIF2S2, EIF2S3, EIF3M, EIF4A2, EIF4E3, EIF4ENIF1, EIF4H, ELF1, ELF5, ELFN2, ELK3, ELMOD1, ELP4, EMC2, EMD, EMSY, ENDOU, ENOX1, ENPP2, ENTHD1, EP300, EP400, EPB41L4A, EPC1, EPHA3, EPHA6, EPHA7, EPHB1, EPHB3, EPS8, EPSTI1, ERBIN, ERC1, ERC2, ERICH6, ESCO1, ESPL1, ETNK1, ETS1, ETV5, EVL, EXOC2, EXPH5, EXT2, FAABTP, FAAH2, FADD, FADS1, FADS2, FAF2, FAM120C, FAM124A, FAM133A, FAM135B, FAM169A, FAM178B, FAM181B, FAM186A, FAM194C, FAM234B, FAM47A, FAM47B, FAM47C, FAM76B, FAM9B, FANCB, FANCC, FANCL, FAR1, FARP1, FAT3, FBLN1, FBRSL1, FBXO32, FBXW11, FBXW12, FBXW8, FCHSD2, FDXACB1, FER1L6, FERMT3, FES, FGD6, FGF12, FGF13, FGF14, FGF9, FHIT, FHOD3, FIGNL2, FJX1, FKBP5, FLNB, FLOT1, FLT1, FLT4, FMNL3, FMR1NB, FNDC3A, FNDC3B, FOLH1, FOXK1, FOXN4, FOXP1, FOXP2, FRMD4B, FRMPD4, FRS2, FSHB, FTH1, FTSJ1, FUNDC1, FXYD6, FXYD6-FXYD2, FYCO1, FYTTD1, GAB2, GAB3, GABRA3, GABRG3, GABRQ, GAGE1, GALM, GALNT13, GALNT18, GALNT9, GAP43, GARRE1, GAS2, GAS2L3, GBE1, GCAT, GCN1, GCOM1, GCSAM, GDF3, GDPD5, GGA1, GGACT, GGT5, GGTLC2, GHITM, GJB6, GK, GK5, GLRA2, GLT1D1, GLTP, GLUD2, GNAZ, GNB4, GNG7, GNPDA1, GOLGA2, GOLGA3, GOLGA4, GOLGB1, GON4L, GORASP2, GP1BB, GP9, GPBP1, GPC3, GPC4, GPC5, GPC6, GPM6B, GPN3, GPR101, GPR107, GPR156, GPR158, GPR160, GPR173, GPR174, GPR27, GPR63, GRAMD1B, GRAMD4, GRAP2, GREB1L, GRIA1, GRIA3, GRIA4, GRID2, GRIK3, GRIK4, GRIP1, GRK3, GRM2, GRM5, GRTP1, GSAP, GSDMC, GSK3B, GSTCD, GSTT1, GSTT4, GTF2E1, GTF2H1, GTSF1, GUCY1A2, GXYLT1, H2AC11, H2BC12, H3-5, H4C16, HABP2, HACE1, HCAR2, HCN1, HDAC2, HDAC8, HDHD5, HECTD4, HECW2, HEG1, HEPHL1, HES1, HIKESHI, HINT1, HIP1R, HIPK3, HIRA, HLTF, HMBS, HMGA2, HMGCR, HMGN5, HNF4G, HOMER1, HOXA1, HPS5, HPSE2, HRK, HS6ST2, HS6ST3, HSD17B10, HSD17B12, HSD17B4, HSD17B6, HSFX1, HSPA12A, HSPA8, HTATIP2, HTR1A, HTR1F, HTR2C, HTR3B, HTR3C, HTR3D, HTR3E, HVCN1, HYLS1, ICAM2, IDO2, IDS, IFT80, IFT81, IFT88, IFTAP, IGF1, IGF2BP2, IGLL1, IGSF11, IL10, IL13RA2, IL16, IL17RD, IL1RAPL1, IL1RAPL2, IL21R, IL2RA, INAVA, INHBC, INS-IGF2, INSC, INSYN2B, INTS6, INTS6L, IPO7, IPO8, IPPK, IQCH, IQCJ-SCHIP1, IQGAP1, IQSEC1, ISX, ISY1-RAB43, ITFG2, ITGA9, ITGB5, ITGB8, ITGBL1, ITM2A, ITM2B, ITPR1, ITPR2, ITPRIPL1, JAZF1, JHY, JRKL, JUP, KALRN, KANK2, KANTR, KAT6B, KATNAL1, KBTBD12, KBTBD4, KBTBD8, KCNA4, KCNA5, KCNAB1, KCNC1, KCNC2, KCND2, KCNH1, KCNH8, KCNIP4, KCNK9, KCNMB2, KCNQ1, KCNQ3, KCNV1, KCTD12, KDM2A, KDM2B, KDM4D, KDM5A, KDM5C, KHDRBS3, KIAA0930, KIAA1549L, KICS2, KIF11, KIF18A, KIF21A, KIF2B, KIF4A, KIRREL3, KITLG, KLC4, KLF12, KLF4, KLF8, KLHL1, KLHL13, KLHL15, KLHL18, KLHL22, KLHL3, KLHL38, KLHL4, KLRC1, KLRF1, KMT2A, KMT2D, KMT5B, KNSTRN, KNTC1, KPNA3, KRAS, KRR1, KRT71, KRT72, KRT8, KRT80, KRTAP5-11, KRTAP5-7, KSR2, KY, LACTB, LAMP3, LARGE1, LARP1, LARP1B, LARP4, LARS2, LATS1, LATS2, LCORL, LCTL, LDHA, LDHC, LDLRAD3, LEKR1, LEMD3, LETMD1, LGALS7B, LGR4, LHFPL6, LHFPL7, LIF, LIG4, LIMA1, LIN7A, LIN7C, LIPH, LIPT2, LMAN2, LMNB1, LMNTD1, LMO2, LMO3, LPP, LRCH1, LRCH3, LRIG1, LRIG3, LRMDA, LRP1, LRP4, LRP5, LRP6, LRR1, LRRC15, LRRC30, LRRC32, LRRC34, LRRC3B, LRRC4C, LRRC58, LRRC70, LRRIQ1, LRRTM4, LRTM3, LSAMP, LSP1, LTA4H, LTBP3, LTO1, LUZP2, LVRN, MACROD1, MAFB, MAGEA11, MAGEA4, MAGEB10, MAGEB16, MAGEB17, MAGEB2, MAGEB5, MAGEC1, MAGEC2, MAGED1, MAGEE1, MAGI1, MALRD1, MAML2, MAMLD1, MAOA, MAP1LC3B2, MAP2, MAP3K13, MAP3K15, MAP3K5, MAP4K2, MAP6, MAP7D2, MAP7D3, MAPK8IP1, MAPKAPK5, MAPRE1, MAST4, MB21D2, MBNL1, MBNL2, MBNL3, MBOAT2, MCAT, MCCC1, MCF2, MCF2L, MCF2L2, MCPH1, MCTP1, MDGA2, MDH1B, MDK, MDM4, ME3, MECOM, MED12L, MED13L, MED14, MED17, MED20, MED30, MEF2D, MEGF11, MEI1, MEI4, MELK, MEOX2, METAP2, METTL15, METTL25, MFF, MFSD1, MGAT3, MGAT4C, MGLL, MICAL2, MICU2, MID1, MID1IP1, MIF, MINAR2, MISO1, MITF, MLF1, MLLT10, MLXIP, MMD2, MME, MMGT1, MMP11, MMP16, MMP17, MMP27, MMP7, MMP8, MN1, MOGAT2, MON2, MORC1, MORC2, MOSPD2, MPHOSPH8, MPHOSPH9, MPP1, MPPED1, MPPED2, MPZL2, MPZL3, MRE11, MRM1, MRPL21, MRPL3, MRPL48, MRPS30, MRTFA, MS4A1, MS4A10, MS4A13, MS4A14, MS4A4A, MSANTD4, MSI2, MSN, MTCH2, MTMR3, MTMR8, MTMR9, MTNR1B, MTRFR, MTUS2, MTX3, MUC19, MUC2, MUC4, MXRA5, MYBPC1, MYC, MYCBP2, MYF6, MYH7B, MYH9, MYLK, MYLK2, MYO16, MYO18B, MYOD1, MYRF, MYT1, MZB1, MZT1, N4BP2L2, NAA50, NAALAD2, NAALADL2, NAB2, NACA, NADSYN1, NAF1, NAIP, NALF1, NAP1L1, NAP1L2, NAP1L3, NATD1, NAV2, NAV3, NAXD, NBDY, NBEA, NBN, NCAM1, NCAPD2, NCEH1, NCKAP5L, NCOR2, NDUFB4, NDUFC2-KCTD14, NEBL, NECAB1, NECTIN1, NECTIN3, NEDD1, NEDD4L, NEK10, NEK11, NEK7, NELL1, NELL2, NEO1, NEU3, NFAM1, NFAT5, NFYB, NHS, NHSL2, NIPAL4, NIPSNAP2, NLGN1, NLGN4X, NMD3, NME6, NNMT, NOC4L, NPAS4, NPIPA7, NPR3, NR1H4, NR1I3, NR3C1, NR4A1, NR5A2, NRG3, NRIP1, NRP1, NRXN2, NSDHL, NSMCE2, NT5C1B, NT5M, NTAQ1, NTM, NTMT1, NTMT2, NTN4, NTS, NUAK1, NUCB2, NUDCD3, NUDT15, NUMA1, NUP107, NUP160, NUP205, NUP37, NUP98, NXF1, NXPE2, OAF, OASL, OCM2, OPA1, OPCML, OPN5, OPRD1, OR10A6, OR10AD1, OR10S1, OR10V1, OR11G2, OR11H12, OR12D2, OR13H1, OR4A15, OR4C12, OR4C46, OR4C6, OR51E2, OR51T1, OR52E4, OR52M1, OR5A2, OR5B21, OR5B3, OR5D14, OR5D18, OR5H1, OR5K1, OR5K4, OR5L1, OR5P2, OR5W2, OR6C1, OR6C65, OR6C68, OR6M1, OR8B12, OR8B2, OR8D1, OR8K3, OR9Q1, OSBP2, OSBPL11, OSBPL1A, OSBPL8, OSTN, OTC, OTOG, OTOGL, OTOL1, OTUD5, OVCH2, OXR1, OXSR1, P2RX7, P2RY1, P2RY10, P2RY14, P2RY2, P2RY4, P2RY6, P3H2, PAAF1, PABIR2, PABIR3, PABPC1L2B, PABPC3, PACC1, PACS1, PACSIN2, PAGE1, PAGE4, PAH, PAK2, PAK3, PALM2AKAP2, PAM, PAMR1, PAN3, PANX1, PANX2, PARD3, PARP11, PARP4, PARP9, PARPBP, PARVA, PARVB, PASD1, PATL1, PATZ1, PAWR, PBDC1, PBLD, PC, PCBD2, PCCA, PCCB, PCDH10, PCDH11X, PCDH9, PCED1B, PCNX2, PCSK2, PCSK7, PDE11A, PDE12, PDE2A, PDE3A, PDE3B, PDE4D, PDGFD, PDHX, PDIA5, PDS5B, PDSS2, PDZD2, PDZRN3, PDZRN4, PEX5L, PFKFB4, PGAP2, PGM2L1, PGR, PHF12, PHF14, PHF21A, PHF5A, PHF8, PHLDA1, PHLDB1, PHTF2, PIBF1, PICALM, PIGA, PIK3C2G, PIP4K2C, PIP5K1B, PIP5KL1, PITPNB, PITPNC1, PIWIL1, PIWIL4, PJA1, PJA2, PKNOX2, PKP2, PLA2G10, PLA2G6, PLAAT1, PLBD2, PLCB3, PLCL2, PLCXD1, PLD1, PLD4, PLEKHA5, PLEKHA7, PLEKHG7, PLEKHO2, PLIN5, PLK2, PLOD2, PLS1, PLSCR2, PLSCR4, PLSCR5, PLXNA1, PLXNA2, PLXNB3, PLXNC1, PLXND1, PMVK, PNPLA3, PNPLA4, POC1B, POC5, POF1B, POGLUT2, POLA1, POLR3B, PORCN, POU2AF2, POU2F3, POU3F4, POU6F1, POU6F2, PPARA, PPFIA1, PPFIA2, PPFIBP1, PPFIBP2, PPIP5K2, PPM1F, PPM1H, PPM1L, PPP1CC, PPP1R12A, PPP1R2C, PPP2R2B, PPP2R3A, PPP4R1, PPP4R3C, PPP6R3, PRAF2, PRDM11, PRDM4, PRELP, PREX2, PRKAB1, PRKCI, PRKX, PROK2, PROS1, PROSER2, PROZ, PRPF40B, PRR15, PRR20D, PRR23B, PRRG1, PRSS23, PSMC3, PSMD2, PSPC1, PTCHD3, PTDSS2, PTGER2, PTGES3, PTHLH, PTK2, PTK7, PTPN11, PTPN12, PTPN14, PTPN3, PTPN5, PTPRB, PTPRC, PTPRD, PTPRG, PTPRJ, PTPRO, PTPRQ, PUS1, PWP1, PWWP3B, PXK, PXYLP1, PYM1, PYY, QRICH2, QSER1, R3HCC1L, R3HDM2, RAB21, RAB30, RAB36, RAB38, RAB39A, RAB3IP, RAB40A, RAB43, RAB5B, RAB6A, RAB9A, RAB9B, RABGAP1L, RACGAP1, RAD54L2, RAG1, RAG2, RAI2, RALGAPB, RALY, RALYL, RAN, RAP1B, RAP2A, RAP2B, RAPGEF6, RASA2, RASA3, RASSF3, RASSF9, RAX, RB1, RBFOX1, RBM19, RBM26, RBM44, RCN1, RDX, REDIC1, RELN, REPS2, RESF1, REXO2, RFC3, RFPL3, RFTN1, RFX4, RGCC, RGL3, RGMB, RGS7BP, RHBDD3, RHOD, RIC3, RIC8B, RILPL2, RIMBP2, RIMKLB, RIMS1, RIMS2, RIN1, RIPOR2, RLIG1, RLIM, RMP64, RNASEH2C, RNF13, RNF168, RNF169, RNF170, RNF180, RNF185, RNF19A, RNF214, RNF4, ROBO1, ROBO2, ROBO3, ROPN1, RORA, RPAP3, RPL29, RPL35A, RPLP2, RPN1, RPP14, RPS4X, RPS6KA2, RPS6KA3, RPS6KA6, RPUSD4, RRAGB, RRAS2, RRP12, RSF1, RSPH14, RSPO2, RSRC1, RTL6, RTN3, RTP4, RUBCN, RUFY3, RXFP2, RXFP4, RXYLT1, RYR1, S100Z, SAAL1, SAGE1, SALL4, SAMHD1, SARNP, SART3, SATB1, SATB2, SATL1, SAXO6, SBF2, SBK1, SBNO1, SCAF11, SCARB1, SCARF2, SCGB1D1, SCGB2A1, SCHIP1, SCML2, SCN11A, SCN2B, SCN3B, SCT, SCUBE1, SCUBE2, SDHAF2, SEC22A, SEMA3F, SEMA3G, SEMA4B, SEMA5B, SEMA6D, SENP5, SERGEF, SERPINA7, SERPINE3, SERPINH1, SERTM2, SESN3, SETBP1, SEZ6L, SFMBT2, SFRP1, SFSWAP, SGCD, SGCG, SGSM1, SGSM3, SGTB, SH2B3, SH3BGRL, SH3KBP1, SH3RF3, SH3TC2, SHANK2, SHISAL1, SHOX, SHQ1, SHROOM2, SIAH2, SIDT2, SIK2, SIK3, SKIL, SLC10A2, SLC11A2, SLC12A8, SLC13A2, SLC15A4, SLC16A2, SLC16A7, SLC17A6, SLC17A8, SLC1A2, SLC1A3, SLC22A11, SLC22A8, SLC22A9, SLC25A18, SLC25A20, SLC25A21, SLC25A26, SLC25A36, SLC25A46, SLC29A2, SLC2A13, SLC2A2, SLC35C1, SLC35F2, SLC35F3, SLC35G2, SLC36A4, SLC38A1, SLC38A10, SLC38A4, SLC38A5, SLC38A9, SLC39A11, SLC39A6, SLC3A2, SLC41A3, SLC43A1, SLC46A3, SLC5A7, SLC5A8, SLC60A2, SLC6A15, SLC6A5, SLC71A1, SLC8B1, SLC9A9, SLC9C1, SLCO1B3, SLCO2A1, SLCO3A1, SLCO4C1, SLF1, SLIT1, SLIT2, SLITRK1, SLITRK2, SLITRK4, SLITRK6, SLMAP, SMARCA1, SMARCB1, SMC1A, SMC4, SMCO3, SMCO4, SMG6, SMIM10, SMOC2, SMTN, SMYD2, SMYD3, SNCAIP, SNRK, SNRPF, SNX15, SNX16, SNX29, SNX32, SNX4, SORBS2, SOWAHD, SOX5, SOX6, SPAG1, SPAG17, SPANXB1, SPANXN1, SPANXN3, SPANXN5, SPAST, SPATA13, SPATA19, SPECC1L, SPINK8, SPNS3, SPOCK3, SPON1, SPPL3, SPRING1, SPRY1, SPRY2, SPTB, SPTBN2, SPTBN4, SPTSSB, SREK1, SRGAP1, SRGAP3, SRPK3, SRPX, SRRM3, SRRM4, SRXN1, SSBP2, SSC5D, SSRP1, SSX1, ST14, ST3GAL4, ST6GALNAC6, ST8SIA1, STAB2, STAC, STAG1, STARD13, STARD5, STARD8, STAT2, STIM1, STIMATE-MUSTN1, STK17B, STK24, STK33, STK38L, STRAP, STX2, SUCLG2, SUDS3, SUV39H1, SV2B, SWAP70, SYAP1, SYCP3, SYN3, SYNJ2, SYNPO, SYT1, SYT10, SYT14, SYT7, SYT9, SYTL2, TAB1, TAF1D, TAF2, TAF7L, TAFA1, TAFA2, TAFA5, TALDO1, TAOK3, TAS2R9, TATDN1, TBC1D15, TBC1D22A, TBC1D2B, TBC1D30, TBC1D3B, TBC1D3C, TBC1D4, TBCEL, TBL1XR1, TBX15, TBX22, TBX3, TBX5, TCAIM, TCEA2, TCEAL1, TCEAL2, TCHP, TCP11L1, TEAD1, TEAD4, TECPR2, TENM2, TENM4, TENT5D, TEX11, TEX30, TFAP2E, TFCP2, TFDP3, TFRC, TGDS, TGIF1, TGIF2LX, THOC3, THOC5, THOC7, THRB, THSD1, THSD4, THUMPD3, THYN1, TIMCC, TIMM10, TIMM17B, TIMM8A, TIMP3, TIPARP, TLL1, TLNRD1, TLR9, TM4SF18, TM9SF4, TMC5, TMCC1, TMCC3, TMED3, TMEM108, TMEM116, TMEM117, TMEM123, TMEM126A, TMEM132B, TMEM132C, TMEM132D, TMEM135, TMEM158, TMEM164, TMEM179B, TMEM212, TMEM233, TMEM255A, TMEM41A, TMEM41B, TMEM45A, TMEM47, TMEM86A, TMEM94, TMEM9B, TMLHE, TMPO, TMPRSS13, TMPRSS15, TMPRSS5, TMPRSS6, TMPRSS7, TMPRSS9, TMSB4X, TMT1A, TMTC1, TMTC2, TMTC3, TMTC4, TNFRSF19, TNFRSF21, TNIK, TNK2, TNMD, TNRC6B, TNS3, TOMM70, TOP1, TOP6BL, TP53I11, TP63, TPBGL, TPCN1, TPH1, TPH2, TPRG1, TPTE, TPTE2, TRA2B, TRABD, TRAF6, TRAPPC10, TRAPPC9, TREH, TRH, TRHDE, TRIB1, TRIL, TRIM2, TRIM22, TRIM29, TRIM3, TRIM33, TRIM42, TRIM44, TRIM59, TRIM63, TRIM66, TRIM71, TRIM9, TRIOBP, TRMT10C, TRMT2B, TRPC6, TRPS1, TRPV1, TSC22D1, TSEN2, TSFM, TSLP, TSPAN11, TSPAN18, TSPAN7, TSPAN8, TTC1, TTC14, TTC17, TTC28, TTLL1, TTLL12, TUB, TUBA8, TULP3, TWF1, TXNDC15, TXNRD1, TXNRD2, UBASH3B, UBC, UBE2E1, UBE2E2, UBE2NL, UBE2W, UBE4A, UBL4A, UBTFL1, UBXN7, UCHL1, UCP3, UGGT2, UGT3A1, ULK1, ULK3, ULK4, UNC79, UNC93B1, UPK1B, UPK2, UPP2, UPRT, USF3, USH2A, USP11, USP13, USP15, USP25, USP28, USP35, USP44, USP9X, UTP20, UVRAG, VAV2, VCAN, VCPIP1, VCX, VCX2, VCX3A, VDR, VEGFA, VEGFC, VEPH1, VEZT, VGLL3, VIPR2, VMA21, VPS13B, VPS13D, VPS26B, VPS36, VPS37B, VPS8, VRK1, VRK2, VSIG10, VSTM5, VWA8, VWC2, WAC, WASHC4, WDFY2, WDR4, WDR45, WDR49, WDR75, WEE1, WIF1, WNK1, WNT11, WNT5A, WNT7A, WSCD2, WT1, WTIP, WWC1, WWC3, XKR6, XPNPEP1, XPNPEP2, XPO1, XPOT, XRN1, XRRA1, XXYLT1, YBX3, YEATS4, YJU2B, YPEL1, YY1, ZAN, ZBBX, ZBTB16, ZBTB20, ZBTB32, ZBTB38, ZBTB44, ZC3H11D, ZC3H12B, ZC3H12C, ZC3H13, ZC3H7B, ZC3HAV1L, ZC4H2, ZCCHC2, ZCRB1, ZDHHC15, ZDHHC17, ZDHHC20, ZDHHC23, ZFAND3, ZFC3H1, ZFP64, ZFP91, ZFPM2, ZHX2, ZIC3, ZIC4, ZMAT3, ZMYM4, ZMYM5, ZNF143, ZNF148, ZNF157, ZNF165, ZNF202, ZNF212, ZNF282, ZNF284, ZNF322, ZNF341, ZNF550, ZNF557, ZNF641, ZNF664, ZNF70, ZNF714, ZNF75D, ZNF80, ZNF804B, ZNF81, ZNF839, ZNRF3, ZPLD1, ZW10, ZXDA

Column: cd-24-0286_supplementary_tables_s1-s13_suppst1.xlsx-S11-Unnamed_2
Genes (6): CCND1, CCND2, CDK4, KRAS, MDM2, MYCL

Column: cd-24-0286_supplementary_tables_s1-s13_suppst1.xlsx-S13-Supplementary_Table_S13_List_of_covered_genes_by_targeted_NGS_MSK-IMPACT_assay_Somatic_and_germline
Genes (504): ABL1, ABRAXAS1, ACVR1, AGO1, AGO2, AKT1, AKT2, AKT3, ALB, ALK, ALOX12B, AMER1, ANKRD11, APC, APLNR, AR, ARAF, ARHGAP35, ARID1A, ARID1B, ARID2, ARID5B, ASXL1, ASXL2, ATM, ATR, ATRX, ATXN7, AURKA, AURKB, AXIN1, AXIN2, AXL, B2M, BABAM1, BAP1, BARD1, BBC3, BCL10, BCL2, BCL2L1, BCL2L11, BCL6, BCOR, BIRC3, BLM, BMPR1A, BRAF, BRCA1, BRCA2, BRD4, BRIP1, BTK, CALR, CARD11, CARM1, CASP8, CBFB, CBL, CCND1, CCND2, CCND3, CCNE1, CCNQ, CD274, CD276, CD79A, CD79B, CDC42, CDC73, CDH1, CDK12, CDK4, CDK6, CDK8, CDKN1A, CDKN1B, CDKN2A, CDKN2B, CDKN2C, CEBPA, CENPA, CHEK1, CHEK2, CIC, CMTR2, COP1, CREBBP, CRKL, CRLF2, CSDE1, CSF1R, CSF3R, CTCF, CTLA4, CTNNB1, CTR9, CUL3, CXCR4, CYLD, CYP19A1, CYSLTR2, DAXX, DCUN1D1, DDR2, DICER1, DIS3, DNAJB1, DNMT1, DNMT3A, DNMT3B, DOT1L, DROSHA, DUSP4, E2F3, EED, EGFL7, EGFR, EIF1AX, EIF4A2, EIF4E, ELF3, ELOC, EP300, EPAS1, EPCAM, EPHA3, EPHA5, EPHA7, EPHB1, ERBB2, ERBB3, ERBB4, ERCC2, ERCC3, ERCC4, ERCC5, ERF, ERG, ERRFI1, ESR1, ETAA1, ETV1, ETV6, EZH1, EZH2, FANCA, FANCC, FAT1, FBXW7, FGF19, FGF3, FGF4, FGFR1, FGFR2, FGFR3, FGFR4, FH, FLCN, FLT1, FLT3, FLT4, FOXA1, FOXF1, FOXL2, FOXO1, FOXP1, FUBP1, FYN, GAB1, GAB2, GATA1, GATA2, GATA3, GLI1, GNA11, GNAQ, GNAS, GNB1, GPS2, GREM1, GRIN2A, GSK3B, H1-2, H2BC5, H3-3A, H3-3B, H3-4, H3-5, H3C1, H3C10, H3C11, H3C12, H3C13, H3C14, H3C2, H3C3, H3C4, H3C6, H3C7, H3C8, HGF, HLA-A, HLA-B, HLA-C, HNF1A, HOXB13, HRAS, ICOSLG, ID3, IDH1, IDH2, IFNGR1, IGF1, IGF1R, IGF2, IKBKE, IKZF1, IL10, IL7R, INHA, INHBA, INPP4A, INPP4B, INPPL1, INSR, IRF4, IRS1, IRS2, JAK1, JAK2, JAK3, JUN, KBTBD4, KDM5A, KDM5C, KDM6A, KDR, KEAP1, KIT, KLF4, KLF5, KMT2A, KMT2B, KMT2C, KMT2D, KMT5A, KNSTRN, KRAS, LATS1, LATS2, LMO1, LYN, LZTR1, MAD2L2, MALT1, MAP2K1, MAP2K2, MAP2K4, MAP3K1, MAP3K13, MAP3K14, MAPK1, MAPK3, MAPKAP1, MAX, MCL1, MDC1, MDM2, MDM4, MED12, MEF2B, MEN1, MET, MGA, MITF, MLH1, MLLT1, MPL, MRE11, MSH2, MSH3, MSH6, MSI1, MSI2, MST1, MST1R, MTAP, MTOR, MUTYH, MYC, MYCL, MYCN, MYD88, MYOD1, NADK, NBN, NCOA3, NCOR1, NEGR1, NF1, NF2, NFE2L2, NFKBIA, NKX2-1, NKX3-1, NOTCH1, NOTCH2, NOTCH3, NOTCH4, NPM1, NRAS, NSD1, NSD2, NSD3, NTHL1, NTRK1, NTRK2, NTRK3, NUF2, NUP93, PAK1, PAK5, PALB2, PARP1, PAX5, PBRM1, PDCD1, PDCD1LG2, PDGFRA, PDGFRB, PDPK1, PGBD5, PGR, PHF6, PHOX2B, PIK3C2G, PIK3C3, PIK3CA, PIK3CB, PIK3CD, PIK3CG, PIK3R1, PIK3R2, PIK3R3, PIM1, PLCG2, PLK2, PMAIP1, PMS1, PMS2, PNRC1, POLD1, POLE, POT1, PPARG, PPM1D, PPP2R1A, PPP4R2, PPP6C, PRDM1, PRDM14, PREX2, PRKAR1A, PRKCI, PRKD1, PRKN, PTCH1, PTEN, PTP4A1, PTPN11, PTPRD, PTPRS, PTPRT, RAB35, RAC1, RAC2, RAD21, RAD50, RAD51, RAD51B, RAD51C, RAD51D, RAD52, RAD54L, RAF1, RARA, RASA1, RB1, RBM10, RECQL, RECQL4, REL, REST, RET, RHEB, RHOA, RICTOR, RIT1, RNF43, ROS1, RPS6KA4, RPS6KB2, RPTOR, RRAGC, RRAS, RRAS2, RTEL1, RUNX1, RXRA, RYBP, SCG5, SDHA, SDHAF2, SDHB, SDHC, SDHD, SERPINB3, SERPINB4, SESN1, SESN2, SESN3, SETD2, SETDB1, SF3B1, SH2B3, SH2D1A, SHOC2, SHQ1, SLFN11, SLX4, SMAD2, SMAD3, SMAD4, SMARCA2, SMARCA4, SMARCB1, SMARCD1, SMARCE1, SMO, SMYD3, SOCS1, SOS1, SOX17, SOX2, SOX9, SPEN, SPOP, SPRED1, SPRTN, SRC, SRSF2, STAG2, STAT3, STAT5A, STAT5B, STK11, STK40, SUFU, SUZ12, SYK, TAP1, TAP2, TBX3, TCF3, TCF7L2, TEK, TENT5C, TERT, TET1, TET2, TGFBR1, TGFBR2, TMEM127, TMPRSS2, TNFAIP3, TNFRSF14, TOP1, TP53, TP53BP1, TP63, TRAF2, TRAF7, TRIP13, TSC1, TSC2, TSHR, U2AF1, UPF1, USP8, VEGFA, VHL, VTCN1, WHR1, WT1, WWTR1, XIAP, XPO1, XRCC2, YAP1, YES1, ZFHX3, ZNRF3, ZRSR2
